Paper: PMC9355543
Gene lists read by software from the paper's tables and supplementary files (Rummagene). Names were converted to human gene symbols, whatever the organism studied; row order is not kept.

Column: epi-22-0042_supplementary_tables_s1-s5_and_supplementary_figures_s1-s3_suppst3.docx-0-Gene
Caption: Click here for additional data file
Genes (45): B9D2 BMP2 BMP4 CCND2 CD9 CDH1 CDKN1A CTNNB1 CUBN CXCR2 DUSP10 DUSP4 EIF3H ETV6 FADS1 FADS2 FEN1 GREM1 LAMA5 LAMC1 LRIG1 MYC MYRF NABP1 NDST3 NOS1 NXN PITX1 POLD3 PREX1 RPS21 RTN1 SH2B3 SHROOM2 SLC25A28 SLC5A9 SMAD7 SPSB2 TBX3 TCF7L2 TERT TFEB TGFB1 TSHZ1 VTI1A

Column: epi-22-0042_supplementary_tables_s1-s5_and_supplementary_figures_s1-s3_suppst3.docx-1-Relevant_gene
Caption: Click here for additional data file
Genes (45): B9D2 BMP2 BMP4 CCND2 CD9 CDH1 CDKN1A CTNNB1 CXCR2 DUSP10 DUSP4 EIF3H ETV6 FADS1 FADS2 FEN1 FOXL1 GREM1 LAMA5 LAMC1 LRIG1 MYC MYRF NABP1 NDST3 NOS1 NXN PITX1 POLD3 PREX1 RHPN2 RTN1 SH2B3 SHROOM2 SLC25A28 SLC5A9 SMAD7 SPSB2 TBX3 TCF7L2 TERT TFEB TGFB1 TSHZ1 VTI1A
